Paper: PMC8561321
Source: Rummagene, which extracts columns of genes from supplementary tables. Genes are given as human symbols even where the study used another organism, and not in the table's order.

Column: 2923441.f5.docx-0-Supplementary_Table_S5_The_DEGs_screened_between_the_STEMI-Control_group
Caption: Supplementary Table S5: the DEGs screened between the STEMI control group  Click here for additional data file
Genes (209): MCEMP1, FRAT1, ACOX1, SLC26A8, C5AR1, ANPEP, LRG1, ECHDC3, NAMPT, CD46, TLR2, NQO2, USP10, S100A12, FOS, REPS2, PDLIM7, BMX, CAMP, BIN1, NDST1, TCN1, IRAK3, CLC, NCF4, F5, CSTA, HLA-DRB1, TP53I11, KRT23, RTN3, CX3CR1, MME, PANX2, TGM3, ST6GALNAC2, GZMH, OPLAH, TLR4, CEBPD, H4C8, SLC37A3, LAT, B4GALT5, CMTM2, OLIG2, ABHD5, GZMA, KLRG1, RRAGD, RESF1, CPD, TPST1, PADI4, S1PR5, CD3D, SDCBP, ACSM3, NRBF2, GIMAP5, NFIL3, GNLY, BST1, FKBP5, CD93, RGS2, APMAP, QPCT, CYSTM1, IL18R1, HYCC2, PGLYRP1, ZAP70, DYSF, FPR1, ACSL1, MMP9, TM6SF1, MGAM, CD55, FOLR3, NCF1, ADGRG1, IFRD1, PSG11, TSEN34, CR1, TMEM71, ZDHHC18, TMEM121B, FLT3LG, SIPA1L2, CHST13, KCNJ15, FCGR3B, IL2RB, CLEC4D, HIP1, NLRP12, SLC49A4, OLFM4, HAL, PEAK3, CA4, LTB4R, RUBCNL, HLA-C, CD8A, IRS2, CD58, CDC25B, ROPN1L, ARG1, GPAT3, NKG7, LILRA3, GZMK, MEGF9, BEST1, INKA2, RP2, ADA, CEACAM4, RGL4, NCALD, AQP9, ADGRG5, PYHIN1, CLEC4E, CD52, CITED4, BPI, CHST15, ITGB7, H2AC18, STX3, GCA, CDK5R1, BCL3, RAB27A, HECW2, FPR2, PYGL, PROK2, SLC22A4, HSDL2, STK17B, MAP1LC3A, FBXL13, MXD1, WLS, ORM1, HLA-DQA1, SLC40A1, SULT1A2, MTARC1, GAB2, SBK1, UTS2, PHC2, SLC11A1, CDA, CXCL8, EOMES, BOLA2, PELI1, LILRA2, SIGLEC5, LMNB1, CKAP4, APAF1, SULF2, TREM1, PLAUR, SAP30, PLEKHF1, H2BC21, KLRB1, ITM2A, ALPL, ALOX5AP, MBOAT7, CRISPLD2, RNF149, RGS18, ADGRE3, CXCL16, MANSC1, PFKFB3, VNN2, MATK, ADGRG3, PRSS33, GNG10, PTGS2, GZMM, MMP25, RBP7, KIAA0319L, SLC22A15, IL1R2, CREB5, CYP4F3, TMEM91, IL18RAP, DUSP1, LBR, RFLNB, HMGB2

Column: 2923441.f2.docx-0-Supplementary_Table_S2_Primers_used_in_this_study
Caption: Supplementary Table S2: primers used in this study  Click here for additional data file
Genes (7): TLR4, CAMP, FCGR3B, TLR2, MMP9, S100A12, GZMA
